Paper: PMC11904691
Gene lists read by software from the paper's tables and supplementary files (Rummagene). Names were converted to human gene symbols, whatever the organism studied; row order is not kept.

Column: ao4c10788_si_001.pdf-0-Unnamed_0
Genes (6): FAU, PSMD1, RPS26, RPS27, RPS28, RPS29
